Paper: PMC10148153
Gene lists read by software from the paper's tables and supplementary files (Rummagene). Names were converted to human gene symbols, whatever the organism studied; row order is not kept.

Column: mmc2.xlsx-BIOGRID_PTP1B_Interaction_02_21-Unnamed_4
Caption: Dataset S2
Genes (117): ADGRG5, AGR2, AMTN, ANLN, APLNR, AQP6, ASGR2, ASS1, ATF2, ATP4A, ATXN1, BCAR1, BIRC3, C3AR1, C5AR2, CA9, CANX, CDH1, CLK2, COP1, COX14, CRK, CSNK2A1, CTDNEP1, ECT2, EGFR, EGLN3, ELOVL4, EMC1, EMC4, ENPP6, EP300, ESR2, EVC2, EXD2, FAM234B, FGFR1, FIS1, FKBP8, GHITM, GHR, GPR21, GRB2, HDAC6, HERC2, HMOX2, HNRNPU, HSCB, HSPB1, IGF1R, ILF3, IRS1, KIF14, KRAS, LAMP1, LAMTOR3, LMNA, LYPD3, LYPD6, MARCHF5, MARCKSL1, MAVS, MCAT, MGST3, MMGT1, MRAP2, MTCH1, MTCH2, MTX2, NRAS, OCIAD1, OPA1, OTULINL, P2RY6, PGRMC1, PIGP, PLEKHA4, PLTP, PTPN1, PTPN20, PTPRM, PTRH2, RAB9A, RET, RHBDD1, RHBDF2, RHOT2, RMDN3, SEC61B, SLC15A3, SLC25A3, SLC25A46, SLC39A12, SLC39A4, SLCO6A1, SRC, ST7, SYVN1, TCTN2, TCTN3, TGOLN2, TIMMDC1, TMEM17, TMEM216, TMEM31, TMEM41A, TMEM63A, TMEM86B, TMPRSS3, TOMM20, TOMM22, TPTE, TRIM28, UNC93B1, WWOX, ZACN, ZMPSTE24

Column: mmc2.xlsx-BIOGRID_PTP1B_Interaction_02_21-Unnamed_5
Caption: Dataset S2
Genes (330): AAAS, ABCD3, ACBD3, ACBD5, ACSL3, ACTB, ADCY9, AGR3, AHCTF1, AHCYL2, AIP, AKAP1, ALDH3A2, ANKLE2, APBB1, APLP2, ARF1, ARF4, ARHGAP1, ARHGAP12, ARHGAP39, ARL1, ARL6IP5, ATL1, ATP1A1, ATP2C1, ATP6AP1, ATP6AP2, ATP6V0A1, ATP6V0D1, ATP6V1B2, ATP6V1F, AUP1, BCAP31, BCAR1, BCAS3, BCOR, BNIP1, C19orf25, C1QBP, C9orf72, CAMLG, CANX, CASC3, CASZ1, CAV1, CAVIN1, CCDC47, CCL5, CDH13, CDIPT, CDK4, CDK5RAP3, CDKAL1, CHMP7, CHP1, CISD2, CKAP4, CLCC1, CLMN, COL5A1, COP1, COPA, COPE, COX11, CTNNB1, DCAF8, DCUN1D5, DDRGK1, DDX50, DDX54, DHCR24, DHCR7, DHRS7, DIRAS3, DNAJC1, DNM1L, DUSP1, EGFR, EHBP1, EIF2AK3, ELOVL2, EMC1, EMC2, EMC3, EMC4, EMC7, EMC8, EMD, ERLIN1, ERLIN2, ESYT1, ESYT2, EXD2, FAF2, FAM169A, FBL, FKBP8, FLAD1, FLOT1, FLOT2, FNDC3A, GALNT2, GHITM, GK, GOLGA3, GOLIM4, GOLM2, GOSR1, GOSR2, GPAT4, GPHRA, GRAMD1A, GRB2, GSK3B, HACL2, HEATR3, HERC1, HK1, HM13, HMOX2, IL1B, IMMT, INF2, INSR, IPO7, IRS1, ITGB1, ITPR2, ITPR3, JAK2, JPH1, KIDINS220, KLK7, KTN1, LARP4, LAT, LBR, LEMD3, LMAN1, LMNB1, LMNB2, LRATD2, LRRC59, LSG1, LTK, LTN1, MACO1, MAGT1, MAVS, MFF, MIA2, MIA3, MMGT1, MOSPD2, MRC2, MREG, MSN, MTDH, MTFR1, MVP, MXRA7, MYO19, NARS1, NBAS, NDC1, NDUFAF4, NEMP1, NPPC, NSDHL, NTRK1, NTRK2, NTRK3, NUP107, NUP133, NUP155, NUP160, NUP37, NUP85, NUP98, OCIAD1, OSBPL11, OSBPL3, OSBPL8, OSBPL9, PALD1, PCMT1, PCNP, PDCL, PDE3B, PDZD8, PEX1, PEX14, PEX5, PFN2, PGRMC1, PGRMC2, PHB1, PHB2, PISD, PKMYT1, POR, PRDX4, PREB, PRKAR2A, PRKAR2B, PTPN1, PTPN2, PTPN6, PTRH2, RAB3GAP1, RAB3GAP2, RAB5C, RABL3, RCN2, RETREG1, RGPD8, RHOBTB2, RHOT2, RINT1, RMDN3, RNF213, RPN1, RRBP1, RTN1, RTN3, RTN4, SCFD1, SEC13, SEC16A, SEC22B, SEC23A, SEC23B, SEC24B, SEC61A1, SEC63, SENP1, SENP2, SLC12A2, SLC27A4, SLC33A1, SLC4A7, SLMAP, SMARCD2, SMCR8, SMPD4, SNAI1, SNAP29, SNAP47, SND1, SNRPD2, SNX19, SOAT1, SPCS3, SRC, SRP54, SRP72, SRPRA, SRPRB, ST7, STAM2, STAT3, STAT5A, STAT5B, STBD1, STIM1, STIM2, STOM, STT3B, STX18, STX5, SUCO, SUN1, SYAP1, SYNE2, TACC1, TACC2, TBC1D15, TDRKH, TECR, TEX2, TEX264, THEM6, THRSP, TMCC1, TMCC3, TMCO1, TMEM131, TMEM186, TMEM209, TMEM214, TMEM38B, TMEM9, TMPO, TMX1, TMX4, TOMM70, TOR1AIP1, TOR1AIP2, TRIM13, TRIP13, TRPM7, TTC17, TYK2, UBE2J1, UBE4A, UBXN4, UFL1, USP30, VAMP3, VANGL1, VANGL2, VAPA, VAPB, VEZT, VMA12, VMA21, VMA22, VPS13D, VPS33B, VPS45, VRK2, WDR41, WDR44, WRAP53, YKT6, ZC3HAV1, ZDBF2, ZNF622, ZW10

Column: mmc1.xlsx-BT474_trap_vs_wt_UP_3_BioReps-Unnamed_22
Caption: Dataset S1
Genes (53): ABCC1, ACAP2, ARHGAP12, ARHGEF12, ARHGEF5, BCAS3, C11orf52, CCDC9, CCNT2, CLN6, COBLL1, CTNNA2, CTNND1, DSC2, EMC8, EPB41L4A, EPB41L4B, ERBB2, GAB1, GAB2, GRB10, GRB2, JPH1, JUP, KRT6B, MAT1A, MGST3, MLST8, MRPL53, NOL6, NUDT16, PHKA1, PIK3R2, PKM, POLDIP2, PPP2R5C, RASA2, RNF213, SACK1B, SCRIB, SHB, SHC1, SHISA2, SLC12A2, SLC12A7, SLC3A2, SLC43A2, SLITRK6, SNAP23, TNRC18, VAV2, ZNF420, ZNF98

Column: mmc1.xlsx-JIMT1_trap_vs_wt_UP_2_BioReps-Unnamed_22
Caption: Dataset S1
Genes (111): ACAD9, ACOX1, AFAP1L2, AKT2, ALYREF, ANXA8L1, ARHGAP12, ARHGEF7, ARL8B, ATAD3B, ATP2B4, ATXN10, BCAR1, BCAR3, CAV1, CAV2, CD44, CDCP1, CLCC1, CMBL, COPE, CSNK1A1, CYCS, DCTPP1, DGAT1, EFHD1, EFR3A, EGFR, EIF2B2, EPHA2, ERBB2, ERCC2, EXOC2, FAM168A, FOXK1, GGA3, GIT1, GNAO1, GPRC5A, GSN, HAL, HINT1, HLA-B, INTS2, ITGA3, KIF3A, KPNA2, KRT1, KRT77, KRT78, KRT80, LDAF1, MAP4K3, MECP2, MPP1, MPZL1, MTPAP, MYL6, MYPN, NEBL, NEDD9, NSUN2, NUP54, OSBPL10, PARP9, PCDH1, PDCL, PDHB, PEX3, PIGS, POR, PRPS2, PTK2, PTK2B, RAB3D, RAD50, RPL18, RPS10, RPS29, RRP1, RTF1, RUFY2, S100A11, S100A9, SACK1B, SACK1G, SCFD1, SLC25A3, SLC25A4, SLC35E1, SLC39A10, SLC7A5, SRC, SUN2, SYNJ2, TBL3, TCEAL3, TENM2, TMCC3, TMEM209, TMEM43, TNS3, TTLL12, TXNRD1, UAP1, USP16, VMA22, WDR11, WDR18, WDR37, ZC3H18

Column: mmc1.xlsx-BT474_trap_vs_wt_UP_BioRep_1-Unnamed_22
Caption: Dataset S1
Genes (389): AAAS, ABCC1, ABHD12, ABL2, ACAD9, ACADVL, ACAP2, ACLY, ACOT9, ACSF2, ACTA2, ACTBL2, ACTG1, ACTR2, ADCK5, ADD3, ADRM1, AFG3L2, AGAP1, AHCYL1, AHR, AIF1L, AK1, AKR1A1, ALDH18A1, ALDH2, ALDH4A1, ANKRD50, ANKS1A, ANO8, ANXA6, AP2A2, AP3B1, AP3M1, APEX1, APPL1, ARF3, ARHGAP12, ARHGAP29, ARHGEF12, ARHGEF17, ARHGEF2, ARL8A, ARRDC1, ATP2A3, ATP6V0D1, ATP6V1G1, ATXN7L3B, AURKA, BBX, BCAM, BCAS3, BLVRB, BPNT1, C11orf52, CA5B, CALR, CAMSAP1, CAPN1, CAPNS1, CARS1, CASK, CASP6, CCT6B, CDCA2, CDK5RAP3, CHD3, CHD6, CLCC1, CLIC1, CLK3, CLN6, CLPTM1L, COPB2, COPE, COPZ1, COQ5, CPNE3, CPSF3, CRBN, CSRP1, CSTF1, CSTF3, CTBP1, CTNNA2, CTNNB1, CYB5A, CYP51A1, DAP3, DBN1, DCP1A, DCXR, DDX18, DDX19A, DECR1, DERA, DGAT1, DHRS1, DHRS13, DHRS2, DICER1, DLAT, DOCK9, DPF2, DPM1, DST, EBNA1BP2, ECHS1, EIF3I, EIF3L, EIF5A, ELP4, EMC8, EPB41L4A, EPN1, ERBB2, ERCC2, ERCC5, ERP44, ESRP2, ETFA, ETFB, ETHE1, EYA3, FA2H, FABP5, FAR1, FARP2, FARSB, FCF1, FIS1, FLG, FN3K, FOXA1, FTSJ3, GALK1, GAN, GANAB, GCDH, GFM1, GLMN, GNA13, GNAS, GNL3, GOT2, GPATCH1, GPI, GPN1, GRB2, GRHL2, GSTK1, GTF2F1, GTF3C4, GTPBP10, GYS1, HACL2, HADHA, HAGH, HAT1, HBB, HDAC3, HEATR3, HSD17B7, HSPA9, HSPE1-MOB4, HTT, IDH2, IDH3B, IMMT, IMPA2, IMPDH2, INSIG2, INTS1, INTS10, IPO4, IQGAP1, ITCH, ITPK1, IVL, JPH1, JUP, KDSR, KIF1B, KPNA2, KRT35, KRT6B, LAMTOR5, LANCL2, LARP4, LCLAT1, LMBRD2, LMNA, LUC7L2, LYPLA1, MAP7, MAPK3, MAT1A, MBOAT1, MCM5, MED14, MEST, MGST3, MICAL3, MID1IP1, MIOS, MLST8, MOCS3, MOV10, MRPL14, MRPL39, MRPL53, MRPS10, MRPS17, MRPS35, MSRB2, MYEF2, MYO1B, MYO1D, NAT14, NCAPD3, NCDN, NDUFS4, NEDD9, NEK7, NGLY1, NIPA1, NOL9, NOSTRIN, NOTCH2, NSFL1C, NUBP2, NUDT16, NUDT4, NUFIP2, NUP188, NUP62, NUP93, NVL, OCRL, OGA, PALM, PARP9, PDHA1, PDHB, PDLIM4, PDPK1, PDS5B, PEF1, PFN2, PGM2L1, PHF2, PHF6, PHGDH, PHKA1, PKM, PKP3, PLS1, PLS3, POLDIP2, POLDIP3, POR, PPA1, PPA2, PPDPF, PPFIBP2, PPIG, PPIL2, PPL, PPP2R5C, PRDX4, PRORP, PRPS2, PSMA7, PSMD14, PSME2, PSME3, PTPRD, PUM1, RAB32, RBBP4, RBBP9, RBM39, RCC1, RFC1, RHEB, RLF, RNF149, RNF213, RPL19, RPL38, RPL5, RPS6KA1, RPTOR, RPUSD3, RSAD1, RSBN1, SACK1G, SARS2, SCYL2, SDC4, SF3B3, SHB, SHISA2, SHMT2, SIN3B, SIRT5, SKA3, SLC12A7, SLC1A5, SLC25A1, SLC25A3, SLC25A4, SLC25A40, SLC25A6, SLC30A9, SLC39A11, SLC3A2, SLC5A6, SLC67A2, SLC7A5, SLITRK6, SMARCD2, SNAP23, SNTB2, SOWAHC, SP1, STAT2, STIM1, STIP1, STK24, STK4, STRBP, STUB1, SUCLG2, TAF6, TANC1, TAP2, TBC1D2B, TBC1D9B, THOC2, THUMPD3, TIMM21, TMED10, TMEM63A, TMEM70, TMOD3, TNK1, TOMM40, TOPBP1, TRIM27, TRIP13, TSC22D4, TSFM, TSPO, TTLL12, TUBA4A, TUBB, TWF1, TXN, UBE2L3, UBE2Z, UBE4A, UHRF1, UPF2, UQCRC1, URB1, VEZF1, VPS4B, WDR33, WDR44, WDR75, WDR82, WFS1, WNK2, WWC1, YEATS2, YTHDF1, YWHAG, ZFP62, ZKSCAN1, ZKSCAN3, ZKSCAN4, ZMYND8, ZNF22, ZNF592, ZNF629, ZNF687, ZNF98, ZSCAN18

Column: mmc1.xlsx-BT474_trap_vs_wt_UP_BioRep_2-Unnamed_22
Caption: Dataset S1
Genes (556): AASDHPPT, ABCC5, ABCE1, ABCF2, ABHD12, ABL1, ABLIM2, ACACA, ACAP2, ACSS1, ADNP2, AIFM1, AIG1, AKR1A1, ALDH9A1, ALG1, ANKFY1, ANXA6, AP2B1, APPL1, ARFGAP2, ARFGAP3, ARFGEF1, ARFIP1, ARHGAP12, ARHGAP29, ARHGAP35, ARHGAP39, ARHGEF1, ARHGEF12, ARHGEF17, ARHGEF5, ARHGEF7, ARID5B, ARMC10, ASAP2, ATG9A, ATP2A3, ATP5F1C, ATP6V1F, ATP7B, ATP9A, AURKB, BABAM1, BAG6, BANF1, BASP1, BCAP31, BCAR1, BCAS1, BCAS3, BCKDHA, BID, BIRC6, BLNK, BLTP1, BLTP2, BLVRB, BPNT1, BTF3, BUB1B, C11orf52, C1orf174, C2CD2, CAMK2D, CAST, CCDC9, CCNT2, CCT6B, CDC42EP4, CDH1, CDK9, CERS2, CERT1, CGN, CIAO1, CIT, CLINT1, CLN6, CLPTM1L, CLPX, CMPK1, CNNM4, CNOT10, CNOT7, COBLL1, COPS5, COX7A2, CPT1A, CRACD, CRBN, CREB3L4, CRIP2, CRNKL1, CRNN, CTNNA1, CTNNA2, CTNNB1, CTNND1, CYB5R3, CYCS, CYP51A1, DAAM1, DCD, DCP1B, DCTN5, DCUN1D1, DDX19A, DDX41, DDX42, DDX50, DHRS1, DHTKD1, DHX37, DHX58, DICER1, DLD, DLG1, DNAAF2, DNAJA1, DNAJA4, DNAJB6, DNMBP, DOCK7, DOLK, DSC1, DSC2, DUSP3, DVL1, DYNC1LI1, ECT2, EDC3, EIF2B1, EIF3H, EIF4EBP2, EIF4ENIF1, ELAPOR1, EMC8, EPB41L2, EPB41L4A, EPB41L4B, EPHA2, EPHB3, ERBB2, ESCO2, ETHE1, EVPL, EXPH5, FABP5, FAF2, FAM114A2, FBXL20, FH, FLG, FLG2, FLOT2, FLVCR1, FMR1, FNBP1, FOXP4, FSCN1, GAB1, GAB2, GLT8D1, GNAQ, GNL1, GNL3L, GPAM, GPATCH8, GPN3, GRB10, GRB2, GRB7, GTF2E2, GTF3C2, H2AC21, HARS2, HBS1L, HECTD1, HLCS, HMGN1, HNMT, HNRNPAB, HRNR, HSP90AB1, HSPA1L, ICMT, IDH3A, IDI1, IMMT, IMPA2, IMPACT, INSIG2, IPO11, IPO5, IPO8, IQGAP2, IRS1, ITPK1, JAK1, JPH1, JUP, KANSL3, KAT7, KDM1B, KIAA1143, KIAA1210, KIF1B, KLF16, KLRG2, KRT10, KRT17, KRT2, KRT20, KRT8, KRT85, LANCL1, LAS1L, LASP1, LCMT2, LIMA1, LIMD1, LMBRD2, LNPEP, LRP10, LSR, LSS, LYPLA1, LYPLAL1, MAEA, MAGT1, MAP4K3, MAPT, MARCKS, MAT1A, MBD1, MBOAT1, MBOAT2, MBOAT7, MCM3, MCM6, MECP2, MED22, MGST3, MIA3, MIDEAS, MINK1, MLEC, MLF2, MLST8, MRPL53, MRPS12, MRPS25, MRPS34, MRTO4, MT-ATP6, MT2A, MUC6, MYH10, MYL6, MYO1G, MYO9B, MYOF, NAA15, NCAPG2, NDFIP1, NDUFB4, NDUFS4, NDUFS6, NEBL, NECAP2, NF2, NFKBIE, NFXL1, NMT1, NNT, NOL6, NOL9, NOM1, NOS1AP, NOXA1, NSRP1, NT5DC1, NUDCD2, NUMB, NUMBL, NUP107, NUP210, NUP54, OCIAD1, OCLN, OGDH, ORC3, ORMDL2, ORMDL3, PABPN1, PAK4, PALS1, PARL, PARVB, PAWR, PCBP4, PCGF3, PCIF1, PCYT2, PDS5A, PGAM5, PHKA1, PICALM, PIGS, PIK3R2, PIK3R3, PKM, PKN1, PKP2, PLCH1, PLEC, PLEKHF2, PLRG1, PLS3, PNKD, POLDIP2, POLE, PON2, PPAT, PPP1CC, PPP2R5C, PREB, PRKAB1, PRKAG1, PRKCI, PRLR, PRPF38B, PRPSAP1, PRPSAP2, PSD3, PSMA1, PSMA6, PSMC6, PSMD1, PSMD12, PTBP3, PTEN, PTK2, PTK7, PTPN1, PTPN12, PTPN2, PUM1, PURA, PURB, QRICH1, RAB1A, RAB25, RAB27B, RAB2B, RAB30, RAB32, RAB5B, RALBP1, RAN, RAP1GDS1, RAPGEF1, RAPGEF6, RASA2, RB1CC1, RBAK, RBM15, RBM15B, RELCH, RELL1, RETSAT, RHOD, RIT1, RLF, RMI1, RNF14, RNF213, RNF214, RP9, RPF1, RPL18A, RPL28, RPL3, RPL34, RPL36AL, RPL37A, RPS14, RPS18, RPS6KA1, RPS6KA3, RSAD1, S100A11, S100A14, SACK1B, SAMD1, SAP130, SBSN, SCD5, SCRIB, SDAD1, SDC2, SENP1, SENP2, SF3A2, SH3D19, SHANK2, SHB, SHC1, SHISA2, SHMT2, SLC12A2, SLC12A7, SLC1A5, SLC25A10, SLC25A15, SLC25A16, SLC25A17, SLC25A5, SLC29A1, SLC35A1, SLC35A3, SLC35E1, SLC38A1, SLC38A2, SLC39A7, SLC3A2, SLC43A2, SLC4A7, SLC50A1, SLC9A2, SLITRK6, SMAD2, SMAD9, SMARCB1, SNAP23, SNRPG, SNX13, SPAG1, SPTAN1, SREK1, SRPRB, SRR, SRRM1, SSBP1, STK4, STRAP, STRIP1, STT3B, SUCLG1, SUGT1, SYK, SYT7, TAOK2, TBC1D22A, TBCD, TELO2, TEX2, TFB2M, TFIP11, TFRC, TIMM21, TIMM50, TLN2, TM9SF3, TMEM132A, TMEM43, TMEM59, TMEM70, TMEM97, TMPO, TMSB10, TMT1A, TMX3, TNRC18, TNRC6A, TONSL, TPD52L2, TPX2, TRAK2, TRMT112, TSN, TTC17, TTC27, TUBB, TUBB4A, TXLNA, UACA, UBA1, UBA52, UBAP2, UBE2Z, UBR2, UBXN7, UGCG, UHRF1, UQCRQ, URGCP, USP11, USP16, USP30, UTP6, VAMP3, VAMP8, VANGL1, VAPA, VAPB, VAV2, VDAC1, VEZF1, VMA22, VMP1, VPS16, VPS35, VPS8, WDR12, WDR26, WDR3, WDR36, WDR44, WFS1, WLS, YIF1A, YIPF3, YWHAG, YWHAZ, YY1AP1, ZC3H15, ZDHHC5, ZFP3, ZFP30, ZFX, ZMYND8, ZNF12, ZNF143, ZNF146, ZNF16, ZNF189, ZNF22, ZNF420, ZNF451, ZNF480, ZNF530, ZNF562, ZNF587, ZNF598, ZNF627, ZNF629, ZNF652, ZNF668, ZNF672, ZNF703, ZNF808, ZNF813, ZNF91, ZNF98

Column: mmc1.xlsx-BT474_trap_vs_wt_UP_BioRep_3-Unnamed_22
Caption: Dataset S1
Genes (183): ABCC1, ABCC3, ACAP2, ACO2, ADNP2, AGAP3, AGR2, ALG3, ANK3, ANXA5, APOOL, ARFRP1, ARHGAP12, ARHGAP27, ARHGEF12, ARHGEF5, ARL8B, ATF7IP, ATP2A1, BCAR3, BRCC3, C11orf52, CASK, CASP14, CBR3, CCDC9, CCNT2, CD99, CDH1, CDK16, CDK2AP2, CDYL, CLN6, COBLL1, COG7, COMMD3-BMI1, COPS3, COX7A2, COXFA4, CPD, CPSF4, CTNNA1, CTNNA2, CTNND1, CWC15, DHX34, DHX37, DLG1, DSC2, EIF4EBP2, EPB41L4A, EPB41L4B, EPHA1, ERBB2, ERLIN2, ERP44, EXOC2, EXOSC3, FBXL18, FBXL20, FBXO7, FLOT1, FNBP1, FRYL, GAB1, GAB2, GOT2, GRB10, GRB2, HBB, HBS1L, HEATR3, HELZ2, HLA-C, HNRNPUL1, IBTK, JPH1, JUP, KRT6B, KRT72, LIMS1, LRRC1, LSS, LYPLAL1, MACC1, MACROD1, MAD2L1, MAP4, MYL6, MYO6, NAA15, NARS1, NDUFS3, NGDN, NGLY1, NIT1, NLN, NOB1, NOL6, NRK, NTPCR, NUDT16, NUMB, NUP210, OCLN, OGT, ORC3, OSBPL9, OTUD4, PBLD, PHF2, PHKA1, PIK3CB, PIK3R2, PIK3R3, PIP5K1A, PLEKHF2, POLD4, POLDIP2, POR, PPP1CC, PPP2R5C, PRR15L, PTK6, PTPRD, RALGAPB, RASA2, RBM15B, RBM4B, RMI2, RNF14, RNF213, RNF40, RPS27L, RRP8, S100A6, SACK1B, SCRIB, SH3D19, SHB, SHC1, SHISA2, SLC12A2, SLC12A7, SLC25A22, SLC30A7, SLC30A9, SLC38A1, SLC3A2, SLC43A2, SLC4A1AP, SLC9A2, SLITRK6, SNAP23, SNX17, SPG7, SQLE, STIM2, SYT7, TACO1, TBCD, TDRD3, TFRC, TMEM132A, TMEM59, TMOD1, TNRC18, TOE1, TSLIG3A, UBXN6, USP11, VAV2, VBP1, VIM, VPS4A, WDR1, XPO7, YIF1A, ZDHHC5, ZKSCAN4, ZNF354A, ZNF420, ZNF768

Column: mmc1.xlsx-BT474_trap_vs_wt_UP_BioRep_4-Unnamed_22
Caption: Dataset S1
Genes (287): ABCC1, ABCC3, ACBD3, AHCY, ANAPC7, ANK3, ARF4, ARFIP1, ARHGAP12, ARHGAP27, ARHGAP39, ARHGAP8, ARHGEF12, ARHGEF5, ARID1A, ARMC10, ASAP2, ASF1A, ATIC, ATXN7L3B, BCAS1, BCAS3, BOP1, BRD4, BZW1, CA5B, CAMK2D, CAPZB, CASC3, CASP8, CBX1, CCDC85C, CCDC9, CCNT2, CDK2AP2, CDK5, CDK5RAP3, CDS1, CGNL1, CHMP1A, CLCN2, CLK3, CLN6, CNNM4, COBLL1, COMMD2, COPRS, CPNE3, CPPED1, CSNK2A2, CTBP1, CTNNA2, CTNND1, CYB5R3, DAD1, DDOST, DDX50, DLST, DNAJA4, DNM1L, DNMBP, DOCK6, DSC2, DVL3, EBNA1BP2, EED, EIF3L, EIF4A2, ELAC2, EMC8, EML4, EP300, EPB41L4B, EPHA1, ERBB2, ESF1, FAH, FAM111B, FAM120C, FANCD2, FBXO22, FCF1, FH, FKBP15, FLAD1, FMN1, FOCAD, FOXA1, GAB1, GAB2, GLO1, GMEB2, GPSM1, GRB10, GRB2, HAGH, HECTD1, HK2, HOOK1, HS1BP3, HSD17B8, HSDL1, HSPA14, ICA1, IDH3A, IDI1, IFT122, IQSEC1, IRF2BP2, ITGB1, ITPRID2, JAK1, JPH1, JUP, KDELR2, KIF1A, KIF21A, KLRG2, KPRP, KRT1, KRT10, KRT2, KRT35, KRT6B, KRT72, KRT77, KRT80, KRT84, KRT85, LAP3, LLGL1, MAP4K3, MARK2, MAT1A, MED16, MGST1, MGST3, MIDEAS, MIF, MLF2, MLLT1, MLPH, MLST8, MPZL1, MRPL47, MRPL53, MRPS25, MRPS35, MSTO1, MYADM, NAA30, NAGK, NAT14, NCAPD3, NCAPG2, NCK2, NDFIP1, NMT1, NOL6, NOXA1, NRK, NUDT16, OAS2, OTUD4, OXA1L, PCIF1, PEX16, PGM2L1, PHKG2, PHLDA3, PIGU, PIK3R2, PKM, PKP1, PLCB3, PLEC, PNPLA4, POLD2, POTEI, PPAT, PPP4C, PRKACB, PRKCD, PRPF38B, PRPF4, PRPF40A, PSMD10, PTEN, PTPN13, PTPN3, PUF60, PUS1, PUS7, QNG1, RAB11A, RAB9A, RALA, RALGAPB, RANBP3, RAPGEF1, RASA2, RBM12B, RBM4B, RBM5, RELL1, RFC3, RHOG, RNASEL, RPF1, RPL30, RPRD1A, RPS25, RPS27, RPS6KB2, RRM1, RRP8, S100A9, SAC3D1, SACK1B, SAMD1, SAMM50, SCRIB, SHARPIN, SHB, SHC1, SIRT5, SKA3, SLC12A2, SLC12A7, SLC25A16, SLC25A46, SLC38A2, SLC3A2, SLC43A2, SLC50A1, SLC9A1, SMAD2, SMS, SNX13, SNX6, SPNS1, SRPK2, SRSF4, STIM1, STK25, STRN3, SUMO2, SYK, SYNJ2, TACC2, TAOK2, TDRD3, TFB1M, THEM6, THTPA, TLN2, TMEM109, TMEM11, TMEM165, TMEM87B, TMOD1, TMPO, TMSB10, TNRC18, TPD52L1, TRAPPC5, TRIM24, TRIOBP, TTF1, TTK, TUBB4A, UBR2, UGCG, USP54, VAV2, VDAC2, WDR70, WWC1, WWP2, YIPF5, ZNF420, ZNF460, ZNF562, ZNF566, ZNF768, ZNF813, ZNF98

Column: mmc1.xlsx-JIMT1_trap_vs_wt_UP_BioRep_1-Unnamed_22
Caption: Dataset S1
Genes (173): ACAD9, ACAP2, ACOX1, ACSL4, ACTN1, ACTN4, AFAP1L2, AKT2, ALDOC, ALYREF, ANXA8L1, APOOL, ARG1, ARHGAP12, ARHGEF6, ARIH2, ARL8B, ATP5MK, ATP6V1F, ATP9A, ATXN10, BAZ2A, BCAR1, C2CD2, CALML5, CAV1, CAV2, CBFA2T3, CCDC25, CD44, CDK9, CLCC1, COPE, CSNK2A2, CSTB, CTTN, CYCS, DENND3, DHRS7B, DKC1, EEF1A1, EEF1A2, EFR3A, EGFR, EIF4G2, ELOVL5, EMD, EPHA2, ERBB2, EVX2, EXOC2, FAM168A, FOXK1, GIT1, GLRX, GLS, GNAO1, GNB2, GOT2, GPN1, GPRC5A, GSN, HAL, HDLBP, HIGD1A, HINT1, HMGN1, INTS2, KDELR1, KIF1B, KRT1, KRT10, KRT3, KRT77, KRT79, KRT84, LDAF1, MAP4K3, MECP2, MGST1, MPP1, MPZL1, MT-CO2, MTPAP, MYL6, MYO1D, MYO1G, MYPN, NAA15, NAP1L4, NCK2, NEBL, NEDD9, NEK7, NKAP, NSUN2, NUBP1, OSBPL10, OSBPL2, PACS1, PARP9, PDCL, PDLIM2, PEX3, PGRMC2, PIGS, POR, PPM1F, PRKAA1, PTGES, PTK2, PXN, RAB11A, RAB13, RAB3D, RASAL2, RBM27, RDX, RFC2, RHBDD2, RIPK2, RPL18A, RPL35A, RPLP2, RPS10, RPS27A, RPS8, RRM1, RTF1, S100A9, SACK1B, SACK1G, SBNO1, SCRIB, SLC25A3, SLC25A4, SLC7A5, SRBD1, SRC, SRM, SRSF9, SUN2, SUPT5H, SYNJ2, TAF15, TBL3, TMEM209, TMEM43, TNFAIP3, TNS3, TOP1, TRMT6, TUBGCP3, TXNRD1, UAP1, UFC1, UNC13D, USP16, USP24, USP30, VEZT, VPS51, WDR18, WDR37, WDR83OS, YARS2, YIPF5, YKT6, ZC3H18, ZCCHC17, ZHX3, ZNF384, ZNF609

Column: mmc1.xlsx-JIMT1_trap_vs_wt_UP_BioRep_2-Unnamed_22
Caption: Dataset S1
Genes (149): ACAD8, ACAD9, ACADVL, ACSF2, AFAP1L2, AIP, ALB, APRT, ARFGAP3, ARHGAP12, ARHGEF7, ASH2L, ATAD3B, ATP2B4, ATP6AP2, ATXN10, B2M, BCAR1, BCAR3, C8orf82, CAV1, CAV2, CCDC6, CD44, CDA, CDCP1, CISD1, CMBL, CPEB4, CSNK1A1, CWF19L1, DBNL, DCTPP1, DDHD2, DGAT1, DNAJB2, EFHD1, EGFR, EIF2B2, EPHA2, ERBB2, ERCC2, FAM168A, FGD6, FLOT2, FN3KRP, GAB1, GALE, GBF1, GGA3, GNAO1, GPRC5A, GPT2, GSN, HAT1, HLA-B, IK, ISOC2, ITGA3, JPH2, KIF15, KIF3A, KPNA2, KPNA4, KRT1, KRT13, KRT3, KRT78, KRT80, LDAF1, LPCAT1, MAD2L1, MAP4K3, MAT2A, METTL2B, MID1IP1, MIF, MPP1, MPZL1, MSTO1, MT1X, MYO9B, NEBL, NEDD9, NME7, NUP54, ORMDL1, PA2G4, PCDH1, PDCL, PDHB, PEX1, PEX3, PFN2, PIGS, PLCG2, POLR2A, PPP5C, PRPS2, PRSS1, PTK2B, PYGM, RAD50, RASA2, RBM19, RCN1, RPL18, RPS29, RRP1, RTF1, RUFY2, S100A11, SACK1B, SACK1G, SCFD1, SERBP1, SERGEF, SLC25A4, SLC35E1, SLC38A10, SLC39A10, SLC7A5, SNAP23, SRC, TASOR2, TBC1D9B, TCEAL3, TENM2, TEX264, TMCC3, TMEM186, TMEM43, TMLHE, TNS3, TP53RK, TSC2, TTLL12, TXNDC12, UBE2A, UBE3A, UGDH, USE1, VMA22, WDR11, WDR77, WIPI2, ZC3HAV1L, ZDHHC5, ZNF273

Column: mmc1.xlsx-JIMT1_trap_vs_wt_UP_BioRep_3-Unnamed_22
Caption: Dataset S1
Genes (595): ABCD1, ABCE1, ABCF2, ABI1, ABRACL, ABTB2, ACBD5, ACOT7, ACOX1, ACTR1A, ACTR1B, ACTR2, ACYP2, ADD3, ADRM1, AFAP1L2, AGK, AGPS, AHCTF1, AHCYL1, AK2, AKAP8, AKAP8L, AKT2, ALDH18A1, ALDH9A1, ALYREF, ANKRD13A, ANKRD17, ANP32B, ANXA11, ANXA5, ANXA8L1, AP2B1, API5, APOL2, ARF4, ARF5, ARFGEF2, ARHGAP12, ARHGEF7, ARL8B, ARMC10, ARPC5L, ASAP1, ATAD3B, ATP13A1, ATP1A1, ATP2B4, ATP5MF, ATP6V1G2, BCAP31, BCAR1, BCAR3, BCL10, BET1, BKGD, BOD1L1, BPTF, C19orf25, C1QBP, CALD1, CAPZB, CASP8, CAT, CAV1, CAV2, CCT7, CD2AP, CD44, CDCP1, CDIPT, CDK11A, CDKAL1, CHAMP1, CHCHD4, CHMP1A, CHMP2B, CHORDC1, CHTF18, CIAO1, CIAO3, CISD2, CIZ1, CKM, CLCC1, CLMN, CLPX, CMBL, CNDP2, CNOT7, COASY, COPE, COPG1, CORO1B, CORO7, COTL1, COX17, CPPED1, CPSF7, CSNK1A1, CSNK2A1, CSRP2, CSTF2, CTNNB1, CUL4A, CYCS, CYRIB, DAD1, DAZAP1, DCD, DCTPP1, DDB1, DDRGK1, DDX20, DDX27, DDX47, DDX52, DDX54, DDX60, DERA, DGAT1, DHRS2, DIS3, DLG5, DNAJA2, DNAJB1, DNAJC9, DOLK, DPM1, DRG2, DST, DTX3L, DUT, DVL2, DYNC1I2, DYNC1LI2, EBP, ECI2, EEF1D, EEF1G, EFHD1, EFR3A, EGFR, EHD1, EHD4, EIF2AK3, EIF2AK4, EIF2B1, EIF2B2, EIF3M, EIF4A3, EIF4E, EIF4G1, EIF5A, ELAVL1, EPB41, EPB41L1, EPHA2, ERBB2, ERCC2, ERI3, ERP44, ESRP1, EXD2, EXOC2, FADS3, FAHD2A, FANCI, FARP1, FARSA, FASTKD2, FKBP4, FKBP8, FLOT1, FOXK1, FRYL, FSCN1, FUBP1, FYTTD1, GAN, GAPDH, GCC2, GDI2, GET4, GGA3, GIT1, GLUL, GMPS, GNB1L, GPATCH1, GPD2, GPI, GPRC5A, GPS1, GRWD1, GSK3B, GTF2I, GULP1, H1-5, H2BC18, HADHB, HAL, HBS1L, HCCS, HDAC4, HERC1, HINT1, HIP1R, HLA-A, HLA-B, HLCS, HLTF, HNRNPA0, HNRNPH2, HNRNPM, HPCAL1, HPRT1, HSBP1, HSD17B10, HSPB8, HYOU1, IDH2, IDH3A, IDH3B, IDI1, IFIT2, IFIT5, IMMT, INF2, INTS12, INTS2, INTS4, IQGAP3, IRAK1, ITGA3, ITGB4, KHDRBS1, KIF13A, KIF2C, KIF3A, KIF3B, KPNA2, KPNB1, KRT6A, KRT77, KRT78, KRT80, KRT9, KTN1, LAP3, LDAF1, LETM1, LMAN1, LNPEP, LPCAT3, LRRC47, LRRFIP1, LRWD1, LSM14B, LTN1, LYPLA1, MAGED1, MAGED2, MAN1B1, MAP1B, MAP2K1, MAP2K2, MAP2K3, MAP4K4, MAP7D3, MAPK1, MAPK1IP1L, MAPK3, MARK2, MAVS, MBOAT7, MDH2, MECP2, MEMO1, METAP1, MFF, MICU1, MINK1, MMS19, MOCS2, MPDU1, MPZL1, MRPL16, MRPS11, MRPS22, MRPS27, MRTFA, MRTFB, MSH2, MSH6, MSN, MT-ND4, MTAP, MTDH, MTPAP, MXRA7, MYH10, MYH14, MYL6, MYPN, NADSYN1, NAMPT, NANS, NCAPG, NCKAP1, NCLN, NCOA2, NDUFA13, NDUFV2, NEBL, NECAP2, NEDD9, NFKB2, NHERF1, NKRF, NLRP2, NNT, NOL11, NOL9, NOM1, NONO, NOPCHAP1, NPEPPS, NQO1, NRBF2, NSDHL, NSF, NSRP1, NSUN2, NUBP2, NUDT5, NUP133, NUP153, NUP155, NUP160, NUP188, NUP54, NUP62, NXF1, OLA1, ORMDL3, OSBPL10, OSBPL11, P4HB, PAK2, PARP12, PARP14, PARP9, PCBP1, PCDH1, PDCD11, PDHB, PDHX, PDIA4, PELO, PEX19, PFN1, PGAM5, PGAP3, PGK1, PGM3, PHF5A, PHLDB2, PIGK, PIK3C2A, PIK3CB, PIK3R4, PJA2, PKP3, PLCG1, PLOD2, PLRG1, PMM2, PNP, POF1B, POLDIP3, POR, POTEJ, PPIB, PPIL1, PPL, PPME1, PPP1CB, PPP2CA, PPP2R1A, PPP2R5D, PRKCD, PRKD2, PRMT5, PRP4K, PRPF31, PRPF6, PRPS2, PSMA4, PSMC1, PSMC2, PSMC5, PSMD4, PTBP3, PTGR3, PTK2, PTK2B, PTPN2, PTRH2, PUS1, PXN, PYCR2, RAB21, RAB3B, RAB3D, RAB43, RAB5C, RAB9A, RAC1, RAD50, RAI14, RANBP2, RBFOX2, RBM3, RBM4, RBM6, RBMXL1, REXO2, RFC1, RGPD1, RHOT1, RICTOR, RNF113A, ROCK1, RPL11, RPL17, RPL18, RPL19, RPL26, RPL31, RPL8, RPLP0, RPN2, RPRD1B, RPS10, RPS13, RPS18, RPS19, RPS20, RPS21, RPS24, RPS27L, RPS28, RPS29, RPS3A, RRP1, RSAD2, RTF1, RUFY1, RUFY2, S100A11, S100A6, S100A9, SACK1G, SAP18, SARS2, SBSN, SCD, SCFD1, SEC31A, SENP2, SERPINB1, SERPINB5, SFN, SGPP1, SHC1, SIRPA, SLC16A1, SLC1A5, SLC20A2, SLC25A3, SLC25A4, SLC2A1, SLC35A3, SLC35B2, SLC35E1, SLC39A10, SLC4A7, SLC7A5, SLTM, SMARCD2, SMC4, SMYD5, SNAP29, SNRPC, SNRPD2, SNX2, SNX6, SPCS2, SPCS3, SPRR1B, SPTLC1, SRPK1, SRSF6, SRSF7, STAT3, STBD1, STIM2, STK3, STXBP2, STXBP3, SUCLA2, SUCO, SUN1, SUN2, SYNJ2, TACC2, TAF4, TAP1, TBC1D8, TBL3, TCEAL3, TCEAL4, TENM2, TEX10, TFB1M, TGM3, THOP1, TIMM44, TIMM50, TK1, TKT, TLCD3A, TMCC3, TMEM209, TMEM33, TMEM40, TMPO, TMSB10, TMSB4X, TNFAIP2, TNS3, TOE1, TOMM22, TOMM40, TPD52L1, TPP2, TPT1, TRAM1, TRAPPC2L, TRMT5, TRPM4, TTLL12, TUBA4A, TXNL1, TXNRD1, U2AF2, UAP1, UBA6, UBAC2, UBE3C, UBE4A, UBXN1, UBXN4, UBXN7, UEVLD, UFL1, UFM1, UPF2, UQCRFS1, USP16, VAMP3, VCP, VMA12, VMA22, VPS13D, WARS1, WASF2, WDR11, WDR18, WDR37, WDR44, WWOX, XPO7, XPR1, XRN1, YARS1, YIF1A, ZC3H18, ZC3H7A, ZMYM3, ZNF207, ZNFX1, ZW10

Column: mmc3.xlsx-trap_UP_BT474_JIMT1_pTyr-Unnamed_27
Caption: Dataset S3
Genes (292): ABI1, ABL1, ABLIM1, ABLIM3, ABRAXAS2, ACER3, ACP1, ACTB, AFAP1, AFAP1L2, AKAP11, ALDOA, ANK3, ANKRD11, ANKRD17, ANXA2, ANXA5, ANXA6, AQP1, ARAP1, ARHGAP12, ARHGAP35, ARHGAP42, ARHGDIA, ARHGDIB, ARHGEF11, ARID5B, ARMC2, ATAD2, ATP1A1, ATXN1, ATXN2, AVEN, BCAR1, BCLAF1, BCR, BRD2, C11orf52, CACNA1H, CALM2, CALU, CASKIN2, CAV2, CAVIN1, CBL, CBX1, CCDC6, CDK1, CDK12, CDK5, CENPF, CEP170, CFHR1, CFL1, CHD3, CHGB, CILK1, CIMIP2C, CLDN3, CNGB3, CNN3, CNRIP1, CNTNAP2, COASY, CRK, CRKL, CRLF1, CRMP1, CSMD1, CSTB, CTNND1, CTPS2, DBI, DENND1B, DNAJC5, DPYSL3, DSP, DYRK1A, DYRK2, EDC4, EEF1A1, EFTUD2, EIF3L, EIF4EBP1, EIF5B, ENO1, EPHB4, ERBB2, EXOC5, FAM120A, FAM171A1, FBXW8, FCER1G, FGFR1, FGG, FLNA, FNBP1, FOXA2, FRA10AC1, FRAS1, FRK, FYB1, FYN, G6PD, GAB1, GART, GGNBP2, GMDS, GPATCH1, GPRC5A, GSK3B, GTF2I, H2AX, HIPK1, HIPK3, HNRNPA1, HNRNPA2B1, HNRNPA3, HNRNPC, HSPH1, HUWE1, IBTK, INPPL1, IPO7, IQCJ-SCHIP1, IQGAP1, IQGAP3, IRF2BP1, ISOC1, ITGA3, ITSN2, KDM1A, KIAA1217, KNOP1, KRT19, KRT7, LACTBL1, LCP1, LDHA, LPP, LSM1, LTV1, LYN, LYST, MAP1B, MAPK1, MAPK11, MAPK13, MAPK14, MAPK3, MAPK7, MAPK8, MAPK9, MATR3, MED27, METTL3, MIDEAS, MLPH, MPRIP, MSN, MTOR, MTSS1, MUC1, MYH10, MYH9, MYO5A, MYO5B, NACC1, NAP1L4, NAXD, NCK1, NCK2, NECTIN1, NECTIN2, NFIB, NMT1, NNT, NUFIP2, OMD, PACSIN1, PALMD, PARD3, PBX2, PCBP1, PCM1, PDCD5, PDS5B, PEAK1, PECAM1, PFN1, PGAM1, PGK1, PHACTR4, PHB1, PIK3R1, PKP2, PLEC, PLIN1, POLR2A, PRKACB, PRKCD, PRP4K, PRSS41, PSMC1, PTK2, PTPN11, PTPN6, PTPRF, PTPRO, PXN, RAB13, RABGEF1, RAPGEF1, RASA4, RB1, RBL2, RBM5, RBM6, RIN1, RNF114, RPA1, RPS6KA1, RPSA, SAMD9L, SAMSN1, SCAMP4, SDCBP, SEC16A, SEPTIN4, SETX, SHC1, SKAP2, SLAMF1, SLAMF6, SLC2A4, SND1, SNRNP70, SPATA16, SPTBN1, SRC, SRP14, SRRM2, SRSF11, SRSF9, SSBP3, SSRP1, STAT3, STAT5A, SULT1A4, SYK, SYNE2, SYNPO, TAGLN, TASOR, TGFB1I1, THADA, TJP1, TJP2, TJP3, TLK1, TLN1, TMEM181, TMEM232, TNK2, TNS1, TNS2, TNS3, TOMM34, TRIM24, TSG101, TUFT1, TYK2, UBR4, UNK, UPF1, USP3, USP6NL, VAV1, VCL, VIM, VTA1, VTN, WASL, WDFY1, WDR44, XIRP2, YWHAZ, ZC3H13, ZC3H14, ZC3HAV1, ZHX2, ZNF704
